Paper: PMC11479711
Source: Rummagene, which extracts columns of genes from supplementary tables. Genes are given as human symbols even where the study used another organism, and not in the table's order.

Column: jjae074.nxml-Table_1-Gene_expression_vs_Mayo_score
Genes (19): ABCG2, AQP8, CA4, CEACAM1, CEACAM6, CEACAM7, CFDP1, CLCA4, FTH1, GUCA2A, GUCA2B, HPGD, IFI27, KRT20, MS4A12, MUC12, PLAC8, SLC26A3, TMIGD1

Column: jjae074_suppl_supplementary_table_s5.xlsx-Ark1-Supplementary_Table_S5
Genes (211): ABCB1, ABCB4, ABL1, ABTB2, ADGRE5, AFAP1L2, ALOX5, ALPI, ALS2CL, AMZ1, AOC1, APPL2, AREG, ARHGAP25, ARHGEF28, ARHGEF38, ARL5B, ATP2B1, ATP8B4, BARX2, C3orf52, C9orf72, CA2, CAVIN1, CCDC121, CD14, CDC50B, CDON, CDS1, CLCF1, CLCN1, CLIC5, CLMN, CPE, CPEB2, CRACD, CRYBG2, CYP19A1, CYP24A1, CYP2B6, CYP3A4, CYP3A5, DACT1, DENND1B, DGAT2, DHRS3, DUSP5, ECHDC3, EDN2, EFL1, ELAPOR2, EREG, FAM86B1, FER1L6, FGF19, FLRT3, FUT6, GADD45A, GALNT5, GCSAM, GDE1, GDF15, GEM, GNE, GPCPD1, GPR160, GPR37, GRAMD4, GRHL1, GRK5, HAS3, HIVEP2, HRCT1, HSD3B1, HSPA12A, IFIT2, INPP5J, INSC, INTS6L, ITGB6, KLF11, KLK13, KLK6, KRT6B, LAMA2, LDLRAP1, LGALS9, LGALS9B, LGALS9C, LRRC75B, LRRN4, LRRTM4, LYPD5, MAB21L4, MAN1C1, MAT2A, MELTF, MERTK, MICAL3, MMD, MOSMO, MSI1, MX1, NBPF1, NEURL3, NFKBIA, NHS, NOX1, NR6A1, NRP2, NSUN6, NUAK2, OAF, OPHN1, PADI1, PADI2, PADI3, PDCD4, PDE3B, PDGFA, PEX13, PGCKA1, PGM2L1, PIM1, PITPNC1, PKDCC, PLB1, PLK2, PLLP, POR, PPP1R14C, PRELID3A, PRKG2, PRR5, PRR5L, PRSS22, PRSS33, PTAFR, PTPRR, RAB11FIP1, RAB20, RAB37, RAB9B, RABGAP1L, RASAL2, RASSF10, RASSF4, RFFL, RHOF, RHPN2, RIN3, RNF103, RP2, RTP4, SCML1, SEC14L1, SECTM1, SELENBP1, SEMA3B, SERPINB1, SGK2, SH3PXD2A, SH3TC1, SHROOM1, SLC27A2, SLC30A10, SLC5A9, SLC6A12, SLC9A1, SLCO4A1, SNRK, SPATS2L, SRI, STAT4, STK17B, SULT1C2, SYT8, SYTL2, SYTL3, TIMP2, TINAGL1, TLR4, TMCC3, TMEM139, TMEM263, TMEM37, TNFRSF1A, TNFSF10, TP53INP2, TPPP3, TRIL, TRIM38, TRPV6, TSKU, TTC9, TXNRD1, UGT1A1, UPP1, WDR72, WDSUB1, XKRX, YPEL2, ZBTB7C, ZFP36, ZMIZ1, ZNF165, ZNF217, ZNF296, ZNF512B, ZNF608, ZNF774

Column: jjae074_suppl_supplementary_table_s5.xlsx-Ark1-Unnamed_3
Genes (47): ADORA2B, ADRA2A, ARAP3, BHLHE41, C6orf141, C9orf152, CAMKK1, CCL20, CDC25B, CDK20, CEMIP, CX3CL1, CXXC5, DOCK11, DOK7, DUSP2, DUSP4, EPHA4, GALNT8, GJB3, GRAMD1B, HOXB8, ID2, IER3, IGSF9, ISX, JAG2, KCNE3, MTSS2, MYC, NFKBIZ, NMUR2, PCK1, POLR3G, PPARG, PTGDR, PTGER2, RASA3, RETNLB, SAMD5, SERPINB5, SLC7A2, STON2, TBC1D30, TNFRSF1B, TNS4, WNK4

Column: jjae074_suppl_supplementary_table_s5.xlsx-Ark1-Unnamed_6
Genes (530): AASS, ABAT, ABCA13, ABCB1, ABCB4, ABCC1, ABCC2, ABCG2, ABHD8, ABL1, ABTB2, ACTR3C, ACTRT3, ADAMTS9, ADGRE5, ADGRG7, ADHFE1, ADPRH, AIG1, AKAP12, ALOX5, ALPI, ALS2CL, AMZ1, ANO1, ANO10, ANXA5, AOC1, AOX1, APH1B, APLF, APPL2, AREG, ARFGAP3, ARHGAP25, ARHGEF28, ARHGEF38, ARL2BP, ARL5B, ARMH1, ARRDC3, ARSD, ASPH, ATP2B1, ATP8B4, B3GNT8, B4GALNT3, BARX2, BCAS1, BCL2L11, BEST1, BLVRA, BTBD3, BTN1A1, BTN2A2, BTN3A3, C1QTNF1, C1orf115, C3orf52, C6orf15, C9orf72, CA2, CABLES2, CABYR, CALB2, CAMK2G, CAPG, CAPN12, CAPN13, CAPNS1, CAV1, CAV2, CAVIN1, CBX6, CCDC121, CCDC192, CCSAP, CD14, CD40, CDC42SE2, CDC50B, CDH1, CDK19, CDON, CDS1, CDX2, CDYL2, CEBPD, CITED1, CITED2, CLCF1, CLCN1, CLDN7, CLIC5, CLMN, CMTR2, COL16A1, COLEC12, CPE, CPEB2, CPNE2, CRACD, CREBRF, CRYBG2, CSRNP2, CTSD, CUEDC1, CYB5A, CYP19A1, CYP24A1, CYP2B6, CYP3A4, CYP3A5, CYP3A7, CYP4F3, CYTH4, DAB2, DACT1, DAPK2, DDIT4, DDX60, DDX60L, DENND1B, DENND2A, DENND5B, DENND6B, DEPDC1B, DGAT2, DHFR, DHRS3, DKK3, DLEC1, DND1, DNM3, DOCK1, DPY19L1, DRC10, DTNB, DUSP1, DUSP8, DYSF, ECHDC3, EDN2, EFL1, EHF, ELAPOR2, ELL2, ELOVL7, EPHA10, EPHB6, EREG, ERMP1, ERO1B, FAM131B, FAM3B, FER1L6, FGF19, FGL2, FLRT3, FMO4, FN1, FOCAD, FOS, FOXO1, FRY, FSTL1, FTH1, FYN, G0S2, G6PD, GADD45A, GALNT5, GALNT6, GCSAM, GDE1, GDF15, GDPD3, GEM, GGT1, GIMAP2, GK5, GLDN, GNE, GOLGA7B, GOLIM4, GPR160, GPR37, GRAMD4, GRHL1, GRK5, GSTK1, GYG1, HAS3, HCN1, HDIP1, HECTD4, HECW2, HGD, HHAT, HIVEP2, HNF4G, HRCT1, HSD17B2, HSD3B1, HSPA12A, HTRA1, ICAM1, IFITM10, IL17RB, INTS6L, ISG20, ITGB6, JUNB, KAZN, KCNJ2, KCNMB4, KCTD17, KIAA1217, KLF11, KLK13, KLK6, KLK7, KRT6B, LAMA2, LBH, LCA5, LCLAT1, LDLRAP1, LGALS9, LGALS9B, LGALS9C, LMCD1, LMO3, LMTK2, LOXL3, LPAR1, LPAR6, LPGAT1, LPL, LRATD1, LRIG1, LRRC61, LRRC66, LRRC75B, LRRN4, LRRTM4, LYPD5, LYPD6, LZTS2, MAB21L4, MACO1, MAN1C1, MAP3K12, MAPK3, MARCHF3, MAT2A, MDK, MELTF, MERTK, MET, MFNG, MFSD6, MGAT4A, MGLL, MICAL3, MMD, MMP24, MORC4, MOSMO, MPHOSPH6, MSI1, MTUS1, MUC20, MUC5B, MX1, MYH14, NBPF1, NDRG4, NEURL3, NFKBIA, NKAIN2, NNT, NOX1, NR6A1, NRP2, NSUN6, NUAK2, NUP62CL, OAF, OPHN1, OPLAH, PADI2, PADI3, PALS1, PARP12, PBLD, PBX1, PCTP, PDCD4, PDCD6, PDE3B, PDGFA, PELI2, PER3, PEX13, PFDN4, PGCKA1, PGM2L1, PHKA2, PITPNC1, PKDCC, PKIB, PLAAT3, PLAAT4, PLB1, PLCD1, PLD1, PLEKHA5, PLEKHG6, PLK2, PLLP, PLPP3, PNPLA8, PPIC, PPP1R14C, PPP1R1C, PRDM16, PRELID3A, PREPL, PRKG2, PRLR, PROM2, PROX1, PRR5L, PRSS22, PRSS33, PRUNE2, PSORS1C1, PTAFR, PYCARD, RAB11FIP1, RAB37, RAB9B, RABGAP1L, RAP1GAP2, RARRES2, RASAL2, RASSF10, RASSF4, RBBP8NL, RBPMS, RCBTB2, RDH12, RDX, RECK, RFFL, RHPN2, RIMBP2, RIN3, RMND5A, RNF103, ROBO1, RP2, RPS6KA3, RTP4, SACK1E, SAMD12, SARDH, SCD5, SCML1, SCN8A, SEC14L1, SEC14L6, SECTM1, SELENBP1, SEMA3B, SEMA3F, SEMA6A, SEMA6D, SERINC2, SERPINA1, SERPINA4, SERPINB1, SERPINF2, SGK1, SGMS1, SH2D6, SH3BGRL2, SH3BP4, SH3PXD2A, SH3TC1, SHE, SHLD1, SHROOM1, SHROOM2, SI, SLC11A2, SLC12A7, SLC17A4, SLC18A1, SLC1A1, SLC25A35, SLC27A2, SLC2A10, SLC30A10, SLC34A2, SLC34A3, SLC44A1, SLC44A3, SLC4A8, SLC52A1, SLC5A9, SLC6A12, SLC6A20, SLC9A1, SLC9C1, SLCO4A1, SMIM14, SMPD1, SNRK, SNTB1, SOAT1, SOX4, SPARC, SPATA2L, SPATS2L, SRGAP1, SRI, SRPX, STAP2, STAT3, STAT4, STK17B, STK38L, STK39, STS, STXBP6, SULF1, SULT1C2, SUSD1, SVIL, SYT8, SYTL2, SYTL5, TACC2, TBC1D1, TBC1D9, TCEAL1, TEAD2, TEC, TES, TEX9, TFAP2C, TFEC, THSD7A, TIMP2, TINAGL1, TLR4, TM4SF20, TM6SF2, TMCC3, TMEM106B, TMEM150C, TMEM168, TMEM171, TMEM176A, TMEM176B, TMEM263, TMEM37, TMEM53, TMEM63A, TMPRSS2, TMSB15B, TNFSF10, TNFSF15, TNFSF4, TNNI2, TNS3, TOX, TP53I3, TP53INP2, TPPP3, TPST1, TRAK2, TRIL, TRIM38, TRNP1, TRPC6, TRPV6, TSKU, TSPAN18, TTC9, TTLL3, TXNRD1, TYMP, UBE2E2, UBL3, UCKL1, UGT1A1, UPP1, USP12, VAV1, VPS13A, VRK3, VWA3B, WDR72, WDSUB1, WNT11, XKRX, YAP1, YBX2, YPEL1, YPEL2, YPEL3, YPEL5, ZBTB10, ZBTB20, ZBTB7C, ZMIZ1, ZNF165, ZNF44, ZNF443, ZNF503, ZNF512B, ZNF519, ZNF608, ZNF774, ZNF775, ZSCAN25, ZSCAN31

Column: jjae074_suppl_supplementary_table_s5.xlsx-Ark1-Unnamed_9
Genes (330): ABCA1, ACSS1, ADAM19, ADAMTS15, ADAP2, ADCY5, ADORA2B, ADRA2A, AGR2, AHNAK2, AIFM3, AK4, AKR1B15, AKR1C2, AKR1C3, ALDH3A1, ANKDD1B, ANXA1, ANXA10, AQP3, AQP5, ARAP3, ARHGAP27, ARHGEF3, ARRDC2, ASIC1, ASPHD2, BBC3, BCL2L14, BHLHE41, BIK, BMP4, BNIP5, BRME1, C1orf116, C4BPB, C6orf141, C7, C9orf152, CAMKK1, CAPN8, CBARP, CBLN1, CCDC196, CCDC3, CCDC78, CCDC85B, CCL20, CCL24, CCL26, CCRL2, CD109, CD22, CDC25B, CDH7, CDK6, CDKN1C, CDX1, CEMIP, CFTR, CHST15, CHST3, CLCN4, CNTNAP2, COL13A1, CR2, CSGALNACT1, CTSV, CTU1, CX3CL1, CXXC5, CYB5B, DAGLA, DDN, DEPTOR, DGKA, DLC1, DNAH2, DOCK11, DOK7, DPEP1, DPYSL3, DTX1, DUOX2, DUOXA2, DUSP4, DUSP6, EFNA3, EFNB1, ENPP3, EPB41L1, EPHA4, EPHB3, ERN2, ETV1, ETV4, EVX1, FAIM2, FASN, FBXL16, FCAMR, FCRLB, FDXACB1, FFAR4, FGD2, FGFBP1, FGFBP3, FIBCD1, FJX1, FLNC, FLVCR2, FOSL1, FOXA2, FOXQ1, FRRS1, GAL, GALNT8, GASK1B, GJB3, GJD3, GLS2, GNG2, GPER1, GPR39, GPRC5B, GRAMD1B, GRB10, GSDMA, HAGHL, HBEGF, HOXA11, HPDL, HR, HS3ST2, HSPB6, HYAL3, ID1, ID2, ID3, ID4, IER3, IER5L, IFFO2, IGFBP4, IGFL2, IGFL4, IGSF9B, IKBIP, IL17RD, IL1RN, IL27RA, IL33, IRS2, ISX, ITGB4, ITGB7, JAG1, JAG2, KBTBD8, KCNE3, KCNV1, KIFC3, KITLG, KLF2, KLHDC7A, LARS1, LCK, LDLR, LGALS1, LIPG, LMNA, LPIN1, LRP8, LY6E, LYAR, LYZ, MAP6D1, MDFI, MLPH, MMP28, MON1A, MPP3, MROH6, MRPS6, MT3, MTSS2, MUC17, MVB12B, MVD, MYC, MYH15, N4BP3, NABP1, NECTIN3, NEFL, NFKBIZ, NKD2, NMUR2, NOL6, NOXO1, NPTX2, NRG4, NRP1, NRXN3, NUPR1, OASL, OBSCN, OSBPL7, P3H2, PAG1, PAQR5, PAQR8, PCK1, PCSK9, PDE4A, PEAR1, PHLDB2, PITPNM3, PKP1, PLA2G2A, PLAC8, PLAU, PLEK2, PLEKHN1, PLIN2, PMP22, PODNL1, PPARG, PPFIA3, PRDM1, PRDM8, PRSS3, PSAPL1, PTGER2, PTGES, QPCT, RAB27B, RAB3B, RAET1E, RAP1GAP, RAPGEF3, RASA3, RASAL1, RDH10, REG4, RETNLB, RGS7, RNASE1, RNF125, RNF223, RNF24, ROR1, RXFP4, S100A11, SAMD5, SEC14L4, SERPINB5, SERPINE2, SFN, SH2D1B, SH3TC2, SKAP1, SLC12A8, SLC16A1, SLC16A9, SLC27A5, SLC29A1, SLC35E4, SLC38A4, SLC38A5, SLC43A1, SLC5A1, SLC5A3, SLC6A6, SLC6A7, SLC7A11, SLC7A2, SLCO3A1, SLITRK6, SMOX, SOWAHC, SPDEF, SPINK5, SPRY1, SPRY2, SSBP2, ST3GAL2, ST3GAL4, STEAP1, STON2, SUSD3, SVEP1, SYNE3, SYNPO, SYTL1, TACC1, TBC1D30, TCN1, TESC, TGFBI, TLN2, TM4SF1, TMEM229B, TMEM52, TMEM63C, TMOD1, TNFRSF1B, TNFRSF21, TNS4, TOB1, TRABD2A, TRIM16, TRIM29, TRIM58, TSPAN4, TUBA4A, TYRO3, UBASH3B, UBXN10, UCN3, UNC5B, VGF, VSTM2L, VWA2, WNK4, ZDHHC2, ZFP36L2, ZFP57, ZG16B, ZNF860

Column: jjae074_suppl_supplementary_table_s6.docx-0-Upregulated_genes
Genes (23): ABL1, ACTR3C, AIG1, AREG, BARX2, BCAS1, BTBD3, CALB2, CAPNS1, CDC42SE2, CDH1, CLMN, CMTR2, CRYBG2, CYP24A1, CYP2B6, DOCK1, DTNB, EDN2, EFL1, EPHA10, ERMP1, FER1L6

Column: jjae074_suppl_supplementary_table_s6.docx-0-Upregulated_genes_1
Genes (22): CRACD, FGF19, FOS, FOXO1, FTH1, GK5, GRK5, HSD17B2, KLK7, LDLRAP1, LMO3, MACO1, MELTF, NEURL3, NOX1, NSUN6, PITPNC1, PKDCC, PLEKHA5, PPP1R14C, PRELID3A, PRKG2

Column: jjae074_suppl_supplementary_table_s6.docx-0-Upregulated_genes_2
Genes (24): PRR5L, RASSF10, RHOF, RIN3, SAMD12, SEMA3B, SERINC2, SERPINB1, SH3BGRL2, SH3PXD2A, SLC30A10, SLC34A3, SLC9A1, SLCO4A1, SNRK, SULT1C2, TIMP2, TRPV6, TXNRD1, VRK3, VWA3B, XKRX, ZBTB20, ZBTB7C

Column: jjae074_suppl_supplementary_table_s8.docx-0-Target_gene
Genes (8): BCAS1, CDH1, CYP2B6, DOCK1, LMO3, SLC30A10, SULT1C2, TRPV6
